Source: Rummagene, which extracts columns of genes from supplementary tables. Genes are given as human symbols even where the study used another organism, and not in the table's order.

Genes (1375): LCN10, HNF4G, LMBR1, LYN, MPO, PRTN3, IL17B, NCK2, IL17RA, IFNA21, CXCL2, IFNA17, S100A2, DEFB125, UMODL1, SH2D1A, NRP1, ARAF, EPPIN, CIITA, PLSCR1, FGA, SAA2, SSTR5, S100A6, TXLNA, SH2D1B, APLNR, IL3, OPRL1, HLA-DMA, NUDT6, GRK2, DEFB131B, TUBB3, GNRH2, LANCL1, RNASEL, RARB, INHBB, IRF5, EGF, IL36G, CRLF2, TBK1, ROBO1, GHR, CHUK, ANGPTL6, ESRRB, GMFB, CALR, ANGPTL7, PLXND1, NR3C1, GCG, IL6R, HTR1A, SDC4, BST2, DEFB1, TNFRSF18, TRIM5, IFNA8, PLXNA4, OPRD1, IL4R, APOM, PDCD1, TYK2, BID, MPL, PPP3CA, NGF, CDK4, FGFRL1, RNASE7, TRHR, TNFAIP3, GDF1, APOBEC3H, IFNW1, MAPK1, EBI3, SCGB3A1, PSMB8, GALR2, DEFB105B, SECTM1, DHX58, TMSB4Y, IFITM1, LGMN, KIR2DL4, PTPN11, HLA-DOA, NFKBIE, LTBP1, PRDX2, NFYA, ITGAV, F2RL1, PAK4, CRP, LACRT, NR5A2, TNFRSF14, DEFB121, ADM, IL18RAP, PTGS2, ECPAS, AR, DEFB128, NR1H3, TLR7, ROBO2, RFXAP, PROK1, TPT1, SFTPD, TKFC, GHRH, TNFRSF4, IL12RB1, GALR3, PLXNB2, NOD2, TLR3, NPPC, NRTN, BRAF, TNFRSF12A, BCL10, HTR3D, TNFRSF1A, HLA-DOB, CXCL16, CER1, DEFB105A, LIFR, CCL3L3, ANGPT4, KIR2DL5A, IL31RA, NR4A2, KLRK1, IL38, CHP1, CX3CL1, CAMP, CSF2RA, LTB, ISG20, INHA, HDAC1, ALB, NRG1, CRIM1, DUOX1, VIM, LEFTY1, LCP2, CNTFR, EREG, IL17F, MAP2K2, NOS1, HTR3B, PGLYRP4, CANX, FCGR2B, GFAP, IFNL3, TMSB15B, PTGER4, FLT4, SEMA3G, INS, PTGER3, FABP4, IRF9, ANGPTL4, CLDN4, NR2C2, TYROBP, BMP4, LTB4R2, ADIPOR2, ADRM1, DUOX2, TIE1, CRLF3, STC2, VEGFB, HLA-DQA1, S100A7, OSMR, BIRC5, PDF, RETN, AHNAK, CD19, IL1A, HCK, TNFRSF10D, DEFB112, IL36A, FCGR3A, PDGFD, AVPR1A, CYLD, CREB1, THRB, CD1E, ZYX, IL5RA, CCL26, OBP2A, CRH, RXFP1, DEFB107B, SEMA5B, PPP4C, CCR3, CTSE, S100A9, IL36RN, RBP7, IL27, PROC, INSR, PLAUR, XCR1, JUN, NEDD4, CMTM3, TNFSF13B, IL12B, FGF14, FGF23, MIA, NFYB, EDNRB, IL18, TAFA5, BPIFB4, TGFB3, SKIC2, DEFB126, CDC42, CGB5, PRDX1, NCOR2, NTS, PTK2B, SEMA4D, IL22RA1, CTSL, FAM3C, INHBC, PCSK1, CCL27, SLURP1, VEGFD, LGR6, SLPI, DEFA1B, IL10RB, CELA1, INHBA, NR5A1, LBP, RNASE2, PTH1R, ANXA6, IFNL2, CARD11, KIR2DL3, PENK, SYK, CXCR1, HSPA1B, TNFSF10, VIP, CXCL3, PPP3R2, SEMA7A, NFKBIZ, CD1D, RFX5, IL6, PMP2, SOCS1, NOX3, PDIA3, PTH2, IREB2, GCGR, KCNH2, GPHA2, AREG, CXCR5, SEMG2, FLT3LG, GLP1R, PSMD14, S100A12, SEMA4B, INSL3, APOBEC3C, CCL4, PPP3CC, CD4, BLNK, ARRB1, CALCA, C5AR2, INSL5, IL4, LALBA, CRHR1, PAK1, SEMA5A, MMP9, HSPA4, SCG2, FGF16, OBP2B, PRLHR, CCL7, LEPR, IL22RA2, IRF7, WFIKKN1, AMH, ACTG1, GNAI1, RXFP2, NPY, RLN2, SERPIND1, MIF, HLA-C, FSHR, GRN, KLRC4, MC1R, WFDC2, CSRP1, DEFB104B, CCL8, CMTM5, AEN, ENG, PLA2G2A, PSME2, CCL18, BMP1, GMFG, IL11, IL2, CXCL8, HLA-DRB4, LPA, S100B, PRKCB, HAMP, FGF17, KITLG, EDN1, S100A10, OGFR, NGFR, MC4R, PSMD10, HSPA1A, REG3G, CYSLTR1, LCN2, GIPR, ACKR3, RXFP3, MASP1, DEFB131A, RAET1G, CCL15, CCN3, CD1A, OSTN, TSHR, SDC3, GPR17, ACVR1B, GDNF, ANGPTL5, SEMA4F, MTNR1B, SYTL1, IFNG, PIK3R5, PGR, JAG1, SEMA6C, CCL19, FABP6, BMP2, TNFSF14, IRF1, CD81, TGFBR2, PPP3R1, FABP7, CRIPTO3, NAMPT, PGLYRP2, HRG, TGFBR1, MAPK8, IL20RB, IGH, PIK3CG, TAP1, NFATC4, MYDGF, IL21, TGFBR3, SLC11A1, IKBKE, PTHLH, ADM2, TRIM27, ACKR4, CCL4L2, CRABP1, UBXN1, SEMA4A, MAVS, THPO, AKT2, MSTN, APOBEC3G, CXCL9, AZGP1, DEFB134, SEMA3A, SEM1, SHC2, FABP2, AVPR2, CD70, TGFB2, TPM2, S100A16, DES, IFNGR1, NENF, RABEP2, BPI, PPARG, FGF19, CCL20, DEFA4, DEFB116, SCTR, CCL28, IL17RB, DEFB108B, SEMG1, CSF3R, CXCR4, ANGPTL3, UBR1, MBL2, SDC1, IL2RG, DEFB113, RSAD2, MAPK3, FIGNL2, CMTM8, GPER1, PTH, FGF11, COLEC12, TGFA, SOD1, GKN1, RBP5, DEFB110, IGF1, SP1, CMTM1, IFNB1, IL13RA1, CD40LG, CD79A, C5AR1, TLR4, NCR2, RAC3, VDR, ANGPTL2, AMBN, ORM2, IL36R, NPR3, AZU1, NFKB1, AKT1, IL21R, KIR2DL2, IKBKB, NR1H2, PF4V1, PSMC3, NR6A1, VEGFC, IL25, FYN, TNFRSF6B, INSL4, IL24, LCNL1, EIF2AK2, CCR7, CSPG5, S100G, AGER, EPGN, CMTM2, MICB, HFE, IL1R1, CCR1, IFNA2, UTS2, BRD8, NR2E3, CRIPTO, LIF, TAFA2, APOD, CHIT1, ESR2, TNFSF4, SCT, DEFB4B, GPR33, HLA-G, PSMC1, AIMP1, SST, IGK, BPIFA3, S100A13, TMPRSS6, ILK, THRA, KLRC1, IFNA16, SEMA3D, LGR4, LEAP2, NOS2, FCER1G, LCN6, NR2F2, BPIFB6, NEO1, HJV, TACR1, CCL11, RBP4, FGF6, CTLA4, BPIFB2, MUC5AC, IL20RA, DEFB4A, PRLR, MET, CCN1, NPPA, FGFR2, PYY, KRAS, MCHR2, NCK1, CR2, EED, LCN15, PSPN, PIK3R2, ZC3HAV1, SOS2, FAM3B, IRF3, HGF, XCL2, MX2, HTR3A, CD3E, CD1C, FGR, CLEC11A, TINAGL1, IL32, DEFB124, CTSG, TSLP, UCN, FGFR3, ISG15, NCR1, MCHR1, IL23R, CXCL10, ENDOU, FASLG, OSM, ADIPOQ, TNFSF8, HLA-B, JAG2, SLC40A1, CRHR2, IL15RA, EDNRA, TAPBP, SEMA4C, AGRP, ZAP70, AVP, APOBEC3F, GREM2, BTK, EPOR, HNF4A, BMP10, LTBP2, SSTR1, SPAG11A, TSHB, VEGFA, MLNR, BMP6, AQP9, CD48, NR1D2, PPARD, NOX4, RELB, FPR1, GAL, DCK, DEFB118, AMHR2, PLXNA1, CLCF1, UCN2, NCR3, CCR5, FABP5, SBDS, PGRMC2, FGF20, IFIH1, CBL, DEFA5, PRKCA, PDGFA, TRIM22, MUC4, TFRC, CGB8, ARTN, NOD1, BMPR1B, ANGPT1, ACVRL1, NDRG1, INPP5D, CALCRL, LOC102723407, NR3C2, OPRM1, ORM1, TNFRSF17, PGLYRP1, C8G, DEFB119, TLR1, IL7R, NR1H4, CCRL2, SHC1, CCL5, DEFB103A, IL33R, PTAFR, CXCL1, STAT1, SLC22A17, CHP2, VAV1, PDGFRA, BPIFC, PSMD7, CCL14, KIR3DL3, RORB, CD74, CD320, GHRHR, PCSK2, IFNA5, IDO1, CGB2, GREM1, IFI30, NPFF, ACVR1C, SEMA4G, PTPN6, RORC, SAA1, RARG, DDX17, IFNGR2, ACTA1, PSME3, PDGFRL, CCN2, RXRA, CALCB, CCL25, TAC1, SDC2, IFNAR1, CXCR2, LOC102724971, IL7, CCL3, TNF, IL17RE, EGFR, HBEGF, ACVR2A, PSMD6, DEFB136, CD40, TFR2, FGF12, LRSAM1, WNT5A, CCL17, KDR, GDF10, HLA-E, FGF22, CCL2, OSGIN1, SPAG11B, CBLB, PLXNC1, RXRB, IKBKG, CSH1, STAB2, BMP8B, FGF18, CMTM4, RETNLB, TAPBPL, PTGFR, PSMD3, IL27RA, TNFRSF10C, CXCR3, NFATC3, MX1, IFNA14, CD14, IL1RN, ERAP2, FGF13, FCGRT, IL23A, CSH2, CYBB, PLCG2, OLR1, CXCL5, S100A11, RAC1, PLAU, FGF3, IFNA10, GZMB, CX3CR1, OXTR, AKT3, OXT, TNFRSF10B, TNFRSF8, DEFB115, CXCL6, ACKR1, MC2R, DEFA6, LTBR, SFTPA2, LAT, IL2RB, TNFSF13, IL17C, CD247, DEFB132, GUCA2A, S100A1, PPIA, CXCR6, MANF, GDF9, ELAVL1, TNFSF15, IL9R, GDF11, TNFRSF11B, TMSB10, PLAAT4, CNTF, CXCL12, FABP3, RXRG, SPP1, PLCG1, PROK2, DKK1, RFXANK, ADCYAP1R1, RBP1, PGLYRP3, JUND, DMBT1, IL26, PDGFRB, IFNA1, IL10RA, CCL21, ELN, AMELX, CCL23, ELANE, HLA-DPB1, HSPA6, RARA, IGF2, S100A3, IL13, SOCS3, VIPR1, HLA-DRB3, PTGER1, GH2, MDK, TNFRSF11A, NRAS, BPIFA2, GHRL, TNFRSF13C, TNFRSF25, NR2E1, OAS1, SSTR2, R3HDML, NRG2, VAV3, HLA-F, CSF1R, IL22, TNFRSF9, CTSB, CCL4L1, LCN1, ACKR2, CSF2RB, F2R, IL34, BMPR1A, LTB4R, CORT, SFTPA1, CGB3, HDGF, SEPTIN7, CD8B, BMP7, VGF, NR2F1, CD244, FPR2, CRLF1, PTGDR2, NPR1, TAFA3, RASGRP3, NTF4, MTNR1A, NFATC2, MC3R, PI3, PIK3CB, SPINK5, PSME1, GRAP2, PI15, PLXNB3, TLR2, PIK3R3, GDF5, HSP90AB1, LTF, A2M, ICAM1, PPY, DEFB129, STING1, IL20, IFNE, ANOS1, PLXNA3, NR2C1, TXK, UNC93B1, B2M, DLL4, MLN, LMBR1L, EDN3, BMP8A, CLEC4M, ACO1, RORA, S100A8, IL31, FGF4, TNFRSF21, CD3D, VTN, PSMD1, S100A7A, POMC, NR4A3, NR0B1, RNASE3, CETP, HLA-DPA1, S1PR2, CSF1, TNFSF11, PRF1, IFNLR1, NFAT5, VAV2, TRH, PTH2R, PSMD2, DEFB104A, DEFB135, PSMD4, HTN3, IGF1R, KNG1, CSHL1, NR1D1, IFNA13, PLXNB1, MARCO, LYZ, GRB2, C5, BMP3, BPIFA1, NMB, LRP1, NOX1, GDF7, NRP2, FGF5, PRL, PSMD8, PRKCQ, SEMA3C, HLA-A, PDK1, IL12A, CXCL17, NFATC1, PLXNA2, PNOC, FGF1, MAP2K1, LHB, SEMA3F, HLA-DRB1, IL17D, PAK2, PDIA2, RHOA, INS-IGF2, GDF15, CMA1, VIPR2, HTN1, ABCC4, LILRB3, CCK, FGF7, FAM3D, SORT1, KLRC3, PTK2, MAPK14, SH3BP2, FCN2, RLN3, TRPC4AP, CHGB, HTR3C, RAET1E, BCL3, TGFB1, IFNAR2, IL37, PIK3R1, HCST, CACYBP, ARG2, C3AR1, KLRD1, DEFB114, NR4A1, HDGFL3, CD28, HLA-DRB5, FURIN, TNFRSF19, PTX3, CD3G, IL5, COLEC10, LECT2, MAP3K14, CXCL13, LTA, BDNF, CBLC, GHSR, CGA, THBS1, NMBR, HSPA5, GALP, HRAS, HLA-DMB, LHCGR, HSP90AA1, CCR4, CKLF, AGTR1, FCGR3B, IL1RAP, DEFA1, SRC, CGB7, MSR1, KIR2DS5, LEP, IL33, NDP, NR2F6, CD22, TANK, TNFRSF1B, SEMA3E, TMSB4X, ICOS, NFKBIB, TAFA4, AGT, RASGRP1, TMSB15A, RAET1L, TCF7L2, DEFB106A, GDF6, BACH2, FGF8, AGTR2, DEFB123, ROBO3, SLIT2, IL2RA, ADIPOR1, STC1, MICA, PDGFC, STAT3, GBP2, AVPR1B, BMPR2, PSMC5, S100Z, KIR3DL2, SHC3, BMP5, CMKLR1, SOS1, CASP3, MAPT, TK2, IGL, HSPA8, DAXX, C3, INSL6, TEC, SLIT1, NR1I2, IL17RC, ESR1, CCL16, CMTM6, IFNK, HMGB1, OGN, TAFA1, NFYC, PTPRC, UTS2B, FGF9, KL, S1PR1, PAK6, XCL1, S100P, PDYN, IL19, PGF, HLA-DRA, APOBEC3A, OPRK1, FGFR1, QRFP, CSF3, FABP12, PTGER2, TNFRSF10A, KIR2DS1, ICAM2, ESM1, BPIFB3, INHBE, RBP2, TNC, IFNL1, OASL, PSMC6, FLT3, PF4, CST4, TG, IL36B, MAP3K8, CSF2, CDH1, TNFSF9, PSMD13, S100A14, CHGA, PRLH, PGC, GH1, CDNF, GSK3B, NRG3, IAPP, CD86, DEFB130B, PAK3, ANGPTL1, AP3B1, KLKB1, ULBP1, CCL1, NODAL, IL15, PSMD11, ULBP2, NR0B2, IL1B, CD72, SEMA6A, FOS, NTF3, DEFB127, BMP15, EPO, ADA2, GDF2, MALT1, GIP, CCL3L1, HLA-DQA2, IL16, REG1A, TNFRSF13B, SEMA6D, TOR2A, NFKBIA, CCR10, HSPA2, PTN, IFNA4, MASP2, CTF1, CCL22, IGF2R, BECN1, CALCR, IL17A, LEFTY2, KIR2DS4, ISG20L2, GPHB5, IFNA6, IL13RA2, PSMC4, HMOX1, HTR3E, JAK2, ITK, ITGB2, LTBP4, LCK, DCD, LCN9, IL17RD, VCAM1, RAF1, CXCL14, IL10, GDF3, PRKCG, FGF2, PTGDR, FGFR4, GRP, CGB1, GNLY, CCR8, DEFB106B, PIK3CA, ADRB2, MMP12, PROCR, GAST, IL12RB2, FGF10, TAP2, DEFA3, IL11RA, IL9, SHC4, SERPINA3, RIGI, FAS, TNFSF18, GPI, KIR3DL1, PAEP, PML, BPIFB1, CXCL11, CD209, RAC2, HLA-DQB1, RABEP1, IL3RA, PIK3CD, CD8A, SLC10A2, TRAF3, ACVR2B, FLT1, IL6ST, ZC3HAV1L, PPARA, CCL13, ITGAL, EDN2, PPBP, FSHB, CTSS, KLRC2, LCN8, PSMD5, GPR32, CYSLTR2, PSMC2, MR1, TYMP, TEK, ECD, GLP2R, LGR5, DEFB107A, ESRRG, BPHL, CRABP2, GNRH1, SEMA6B, PMCH, PAK5, PLTP, NLRX1, LIMS1, NRG4, DEFB103B, IL18R1, CMTM7, GNRHR, APOH, LCN12, UCN3, TCHHL1, JAK1, NPPB, LTBP3, PPP3CB, HSPA1L, SEMA3B, IL1R2, PDGFB, SLC29A3, CCR9, TNFSF12, TLR8, BTC, RELA, CD79B, NOX5, CSK, PTGDS, ERAP1, IFNA7, APLN, ESRRA, KIR2DL1, CAT, CCL24, KIR2DS3, ADRB1, S100A5, FGF21, CD1B, DEFB130A, CCR6, NR1I3, FABP9, RLN1, ULBP3, ADAR
Column: 12879_2023_8883_MOESM2_ESM.xlsx-Table_1-Supplementary_Table_1_The_list_of_immune-related_gene_set
Caption: Immune-related genes were extracted from the ImmPort website [29]. The immune-related gene sets contained **1**  Additional file 2: Table S1. The list of immune-related genes

Genes (5): HLA-DRA, ITK, LAT, IL2RB, CD3E
Column: 12879_2023_8883_MOESM4_ESM.xlsx-Table_3-Supplementary_Table_3_The_detailed_of_five_hub_genes
Caption: hub genes in the PPI network, cytoHubba with default parameters was used. The top **3**  Additional file 4: Table S3. The detailed five hub genes

Genes (39): RETN, TMT1B, PFKFB3, PRAG1, IRAK3, YOD1, NMT2, STOM, SNX3, SRPK1, ID3, CYSTM1, TCF7, CR1, TESPA1, RAB13, GYG1, FCMR, CLEC4D, ABLIM1, LDHB, CD7, HP, EIF3D, NELL2, CD177, ANXA3, CST7, CNIH4, SPOCK2, PLBD1, TLR5, HK3, UPP1, S100A12, GPR84, MS4A6A, MCEMP1, METTL9
Column: 12879_2023_8883_MOESM3_ESM.xlsx-Table_2-Supplementary_Table_2_The_top_significant_DEGs_among_three_datasets
Caption: in Fig. 1. To explore the differentially expressed genes in sepsis, three public datasets (GSE**2**)  Additional file 3: Table S2. The top significant DEGs among three datasets

Genes (39): ABLIM1, GPR84, ESYT1, SPOCK2, TLR5, ARHGEF18, DDAH2, ANXA3, IRAK3, PRAG1, NELL2, CNIH4, METTL9, CR1, PAQR8, CD177, MMP8, HP, S100A12, MCEMP1, PGS1, CARD6, FCER1A, SAMSN1, GADD45A, HK3, SEPTIN9, UPP1, DACH1, GYG1, NCOR2, FCAR, GRB10, SERPINB1, GATA3, SLC26A8, S100A9, MAPK14, MAP2K6
Column: 12879_2023_8883_MOESM3_ESM.xlsx-Table_2-Unnamed_8
Caption: in Fig. 1. To explore the differentially expressed genes in sepsis, three public datasets (GSE**2**)  Additional file 3: Table S2. The top significant DEGs among three datasets

Genes (40): MCEMP1, NFATC2, GPR84, SAMSN1, CD177, ARL4C, IL10RA, PCSK7, MMP8, ANXA3, S100A12, HMGB2, HK3, ESYT1, HP, S100A8, SDF2, SNX3, RORA, FCER1G, GYG1, TXN, LSM1, QRICH1, UBL5, RGL4, IL1R2, SRRM1, NLRC4, ETS1, UPP1, ANKRD22, IKZF3, ARG1, NDUFA1, S100A9, PCMT1, STOM, TP53I3, GADD45A
Column: 12879_2023_8883_MOESM3_ESM.xlsx-Table_2-Unnamed_16
Caption: in Fig. 1. To explore the differentially expressed genes in sepsis, three public datasets (GSE**2**)  Additional file 3: Table S2. The top significant DEGs among three datasets

Paper: PMC10763157
